Paper: PMC7912598
Source: Rummagene, which extracts columns of genes from supplementary tables. Genes are given as human symbols even where the study used another organism, and not in the table's order.

Column: animals-11-00262.nxml--Gene
Genes (5): FABP3, IFNAR1, IFNAR2, MX1, STAT1
